Paper: PMC11258290
Gene lists read by software from the paper's tables and supplementary files (Rummagene). Names were converted to human gene symbols, whatever the organism studied; row order is not kept.

Column: 41698_2024_648_MOESM1_ESM.pdf-64-RPTOR
Genes (5): ELANE NOTCH3 CALR ZNF750 SMARCA4
